Paper: PMC10741460
Source: Rummagene, which extracts columns of genes from supplementary tables. Genes are given as human symbols even where the study used another organism, and not in the table's order.

Column: cancers-15-05772.nxml--Unnamed_0
Caption: pathway, the RTK/RAS/MAPK/PI3K pathway, activin/TGF beta (β) signaling pathway, p53 pathway, and chromatin remodeling (**Table 2**)  List of cell-signaling pathways and number of ampullary tumors with an associated gene mutation, shown as percentPathwayWNTCTNNB1SOX9FBXW7AXIN1RTK/RAS/MAPK/PI3KBRAFERBB2[HER2]ERBB3[HER3]GNASNF1PIK3R1PIK3CAPTENActivin/TGF-βTGFBR1TGFBR2ACVR2AACVR1BSMAD3SMAD4P53-RbATMTP53Chromatin remodelingARID2ARID1BSMARCA2SMARCA4PBRM1
Genes (23): TGFBR1 TGFBR2 TP53 GNAS ATM SMARCA2 ARID1B FBXW7 ACVR1B ACVR2A PBRM1 BRAF PIK3CA SMAD4 AXIN1 SMAD3 SMARCA4 CTNNB1 ARID2 PTEN PIK3R1 SOX9 NF1
